Source: Rummagene, which extracts columns of genes from supplementary tables. Genes are given as human symbols even where the study used another organism, and not in the table's order.

Genes (25): JUN, EGFR, PCK1, AGXT, G6PC1, TLR7, LRP1, ALDOB, CD40, FTCD, IL1B, SCARB1, HNF4A, THBS2, TLR2, AKT1, CYP1B1, SLC5A1, TNF, C3, PCK2, STAT1, FABP1, IGF1, VCAM1
Column: viruses-14-00859.nxml--Accession_ID
Caption: 50 genes within the DEGs on days 1, 3, and 5, respectively (Figure 2, **Table 6**)  The top ten nodes of centrality analysis of the PPI network in the IHNV injected groupENSP00000229239PCK1AGXTFABP1HNF4AALDOBPCK2G6PCFTCDSLC5A1TNFENSP00000398698IL1BAKT1STAT1TLR2EGFRCD40JUNVCAM1TLR7ENSP00000361405IGF1C3CYP1B1SCARB1LRP1THBS2

Paper: PMC9143916
